Paper: PMC12706041
Gene lists read by software from the paper's tables and supplementary files (Rummagene). Names were converted to human gene symbols, whatever the organism studied; row order is not kept.

Column: 41698_2025_1169_MOESM3_ESM.xlsx-Sheet1-EnsemblID; 41698_2025_1169_MOESM3_ESM.xlsx-Sheet1-Symbol
Genes (57): ACSL1 ADM AQP9 BCL2A1 BCL6 BST2 C1QA C1QB C1QC C1orf54 CD14 COXFA4L3 CPVL FCGRT FGL2 FGR FN1 FOLR2 HK2 HLA-DMA HLA-DMB IL1RN INHBA ITM2B LGMN LY86 MARCO MCEMP1 MFSD1 MPEG1 MS4A6A NDRG1 PCSK5 PDLIM7 PLIN2 RGCC RGS1 RGS10 RNASE6 S100A8 S100A9 SLC11A1 SLC25A37 SLC40A1 SLCO2B1 SPP1 STAB1 SYNGR2 TBXAS1 TIMP1 TMEM176A TMEM176B TNIP1 UCP2 UPP1 VCAN VEGFA
